Paper: PMC7734228
Source: Rummagene, which extracts columns of genes from supplementary tables. Genes are given as human symbols even where the study used another organism, and not in the table's order.

Column: main.nxml--Silencing
Caption: its silencing caused a massive up-regulation of genes, including some involved in cell-to-cell adhesion. **Table 2**  Number of genes down- and up-regulated upon silencing of IFN-α modulatorsDownSTAT1IFIH1OAS2IRF7IRF1GBP1USP18
Genes (7): GBP1, IFIH1, IRF1, IRF7, OAS2, STAT1, USP18
